Paper: PMC10656760
Gene lists read by software from the paper's tables and supplementary files (Rummagene). Names were converted to human gene symbols, whatever the organism studied; row order is not kept.

Column: med-2023-0779.nxml--Gene_name; med-2023-0779.nxml--Gene_id
Caption: diagram analysis of collections 2 and 3 (pathway). The screened genes are listed in **Table 4**  Eighteen overlapped genes screened between collection 2 and collection 1 or 3FGF18CHRM1MAPK15FGFR2NODALSERPINE1ANGPT2LPAR5PTPRRIL24GADD45AEGFPDGFDFGF22PIK3R1FGFR3HMGB1FGF7
Genes (18): EGF, FGFR3, PIK3R1, MAPK15, PTPRR, FGF7, FGF22, SERPINE1, FGF18, NODAL, CHRM1, PDGFD, IL24, ANGPT2, FGFR2, LPAR5, HMGB1, GADD45A
